Source: Rummagene, which extracts columns of genes from supplementary tables. Genes are given as human symbols even where the study used another organism, and not in the table's order.

Genes (11): APAF1, BAD, BAX, BID, BIRC5, CASP3, CASP8, FADD, GAPDH, TNFRSF10A, TNFRSF10B
Column: 13287_2025_Article_4629.nxml-Table_1-Gene

Genes (10): BRCA2, BRIP1, BUB1, BUB1B, EME1, EXO1, PCLAF, RAD51, RAD51AP1, XRCC2
Column: 13287_2025_Article_4629.nxml-Table_2-UpregulatedGenes

Genes (13): CHD8, CREBBP, E2F1, E2F4, EP300, ESR1, JUN, MEN1, MYC, SP1, STAT1, TFDP1, TP53
Column: 13287_2025_Article_4629.nxml-Table_3-Key_TFs

Paper: PMC12465192
